Paper: PMC8010306
Source: Rummagene, which extracts columns of genes from supplementary tables. Genes are given as human symbols even where the study used another organism, and not in the table's order.

Column: Table_2.XLSX-Sheet1-Unnamed_0
Caption: Click here for additional data file
Genes (24): GZMM PF4 APCS FCER1A PPARGC1B CITED2 ANK1 ARTN APOA2 THY1 BATF2 CCL24 UBD BATF3 PGF APOA1 IL2RA WNT4 BST2 ZBTB16 IFITM3 BCL3 C8A C9

Column: Table_2.XLSX-Sheet1-Unnamed_1
Caption: Click here for additional data file
Genes (147): CD151 OAS3 NTRK1 CCR7 CCL7 CFP GPR68 HPX VEGFA RORA CCR3 AGER JAML RTP4 CH25H IL31RA POMC ADGRE1 FGF10 TRPV4 HSPA9 CXCL12 CTLA4 DLL4 HSH2D PSEN2 PODXL2 KCNJ8 DOCK11 XBP1 CD274 ZBTB46 DDT CEACAM1 IFNK C1QBP FGB PURA ZBTB7B IL2RG DENND1B HAVCR2 LRRC17 ROCK1 CCL4 IFITM1 SH3KBP1 CD38 CCL11 PARK7 PRKCH ITK TREML2 CDK6 CD2 LCP2 HSPD1 CHST3 BRAF SSTR1 CD180 PLSCR1 OTOP1 EIF2B3 CFD NRARP RPS19 LEF1 SH2D2A GREM1 KIF5B ADGRG3 ZFP36 SLC25A38 DLL1 ADGRF5 PGLYRP4 MPL DYSF RIF1 TCF7L2 IL10 RARRES2 PRKD1 FCGR2B CD4 ADA GCH1 CXCR4 LRRC32 CCL3 CXCL9 FLT1 PDE5A MSRB1 CD6 IGF2 OASL TCIM S1PR1 ANXA1 ETS1 SPNS2 BMP4 BCL6B PDE4B PIK3R1 LEPR ACE CEBPA HRG CCL2 HYAL2 SLC11A2 MX1 CD300LF WNT1 ADK CD33 SIGLEC10 JUN JAM3 OAS2 PADI2 TLR7 TEK TMBIM6 F2RL1 PDGFB MX2 ZPBP2 CGAS CD7 RSAD2 CTSC EDN1 JAG2 FOXF1 LGALS1 DUSP1 ITGA1 LST1 TSLP CXCR3 PHB1 TLR8 IFIT3

Column: Table_2.XLSX-Sheet1-Unnamed_2
Caption: Click here for additional data file
Genes (46): CXCR2 PIK3CB CXCL13 SCIN CD99L2 AOC3 RBP4 EBI3 NDRG1 BNIP3 TSHR MB ADIPOQ CALCA C4BPA IGF1 F2 ADORA1 PLA2G7 VEGFB TRPV1 GIMAP5 STAR GPAM LGALS9 PTGER3 ANGPT1 SUCNR1 IL38 SFXN1 CXCL14 CD59 LEP STK39 CXCL10 THBS1 DUSP10 TNFSF13B MST1 RAB3B IRS2 RGCC KDM5D APOE FGA MPO

Column: Table_2.XLSX-Sheet1-Unnamed_5
Caption: Click here for additional data file
Genes (109): OASL SH2B2 ACVR2A EMILIN1 NBN SLC4A1 JAG2 RC3H2 CDC73 SERPINC1 POLR3G NCR1 CNOT7 ARID4A STAP1 LEPR MMP12 XRCC4 IREB2 PMAIP1 MRGPRX2 S100A9 IFI44L USP15 CASP3 POLR3F ATP7A RAB8B TRIM59 RAP1A CD36 AIM2 ATM YTHDF3 P2RY12 CD46 BMI1 DNM1L ALCAM OAS2 FGF10 KITLG ANXA1 DDX1 NFAM1 TLR4 ANGPT1 PLA2G4A SUCNR1 SYNCRIP CDH17 CD200R1 APC IRF7 RPS6KB1 HIF1A CD33 CD55 DLG1 PDGFD NCK1 ADA MALT1 PIBF1 TCEA1 MID2 APOA1 TMOD3 CFH TFRC DHX36 ELMOD2 ADAM10 THOC1 APPL1 FCER1A PIK3R1 DNAJB9 MATR3 LIG4 ULBP1 CCR5 IL18R1 PTPRC IL2RA CHUK MNDA CD48 SIRT1 IPO7 CASP1 LCN2 GABPA EIF2AK2 MOSPD2 CBFB CFTR BMP4 PLA2G2A KCNN4 C4A SP3 PUM2 DPP4 SAMSN1 GCSAM DDX3X IL7 PPP2R3C

Column: Table_2.XLSX-Sheet1-Unnamed_6
Caption: Click here for additional data file
Genes (5): LEP MPO RBP4 ADORA1 ADIPOQ
